Paper: PMC4339713
Gene lists read by software from the paper's tables and supplementary files (Rummagene). Names were converted to human gene symbols, whatever the organism studied; row order is not kept.

Column: BMRI2015-538080.nxml--Gene_symbol
Caption: by these two methods were generally consistent, indicating that the RNA-Seq data were valid (**Table 7**)  Real-time polymerase chain reaction (PCR) validationANGPT44 wPDGFRAPIP4K2AWISP2
Genes (32): PTH1R, SNAI2, FZD1, DLX5, BARX1, TYROBP, HES4, LRP5, DKK1, HIC1, CDK14, SNAI1, GATA3, OSR2, FZD2, BMPER, BMP5, CCN1, SFRP4, LRP1, NXN, SMAD6, FGF23, SMOC1, ID3, CCN5, SMAD3, LATS2, ILK, TGFB1, MSX1, SFRP2
